Paper: PMC9665119
Source: Rummagene, which extracts columns of genes from supplementary tables. Genes are given as human symbols even where the study used another organism, and not in the table's order.

Column: KEPI_17_2098569.nxml--Unnamed_2
Caption: significance after FDR correction, and if applicable, the permutation-based approach used, are reported in **Table 2**  Association Between Prenatal Socioeconomic Disadvantage and Cord Blood DNAm Among Children in the Born in Bradford StudyClosest gene–RAI1GABARAPL2IQCJPOLBDUS2L;DDX28HNRNPH1CASC4SULT1B1LIMCH1MEOX2
Genes (9): GABARAPL2, GOLM2, HNRNPH1, IQCJ, LIMCH1, MEOX2, POLB, RAI1, SULT1B1
